Paper: PMC11469575
Gene lists read by software from the paper's tables and supplementary files (Rummagene). Names were converted to human gene symbols, whatever the organism studied; row order is not kept.

Column: v1.xml-Table_1-Gene
Genes (8): DSG1, IDO1, IL22, IL4, NLRP3, PRKCH, SIGLEC15, TLR2
